Paper: PMC7959287
Gene lists read by software from the paper's tables and supplementary files (Rummagene). Names were converted to human gene symbols, whatever the organism studied; row order is not kept.

Column: polymers-13-00774.nxml--Carbon
Caption: and 13C NMR analysis are presented in Figure 17 and Figure 18 and in **Table 6**  13C NMR chemical shifts for pure DmiBr and its mixture with ZnO (1:1)DmiBrC1C2C3C4C5C6C7C8C9C10C11C12C13C14DMSO
Genes (9): C12orf57 C2 C3 C4A C5 C6 C7 C9 SUPT20H
